Paper: PMC10536409
Source: Rummagene, which extracts columns of genes from supplementary tables. Genes are given as human symbols even where the study used another organism, and not in the table's order.

Column: membranes-13-00788.nxml--Channel
Caption: overcome the enormous challenge of chemotherapy resistance and improve treatment outcomes, as shown in **Table 1**  Key finding on TRP Channels and breast cancer chemoresistanceTRPA1PR-/ER-/HER2-TRPC5TRPV1TRPV2TRPM2PR+/ER+/HER2+/-
Genes (5): TRPM2, TRPC5, TRPA1, TRPV1, TRPV2
